Paper: PMC7825356 (part 3 of 7)
Source: Rummagene, which extracts columns of genes from supplementary tables. Genes are given as human symbols even where the study used another organism, and not in the table's order.

Column: 8844261.f3.docx-47-ACSL5
Caption: Supplementary 3 Table S2: prediction results for hsa-miR-4443  Click here for additional data file
Genes (52): DENND10 ENO4 FGFR2 HSPA12A CACUL1 PRDX3 PNLIP PRLHR TACC2 SFXN4 C10orf88 GFRA1 AFAP1L2 VWA2 FHIP2A PSTK PDZD8 BTBD16 C10orf120 DCLRE1A ATE1 EMX2 FAM204A CCDC172 HABP2 SPMIP5 SHTN1 CCDC186 ADRB1 GRK5 DMBT1 CUZD1 PLEKHS1 NSMCE4A PNLIPRP3 ABLIM1 TCF7L2 SEC23IP KCNK18 TDRD1 RAB11FIP2 BAG3 CASP7 NRAP TIAL1 PLEKHA1 INPP5F ZDHHC6 PLPP4 NANOS1 VAX1 SLC18A2

Column: 8844261.f3.docx-48-EN2
Caption: Supplementary 3 Table S2: prediction results for hsa-miR-4443  Click here for additional data file
Genes (52): IL17D HMGA2 ZNF512 SLC7A2 POLDIP2 TMEM92 C2CD2 EXPH5 CYP11B2 RFFL ARRDC3 DNAJB13 COX20 WDFY4 FAM124B TRAF7 CREB3L2 KCNE4 NAA30 MRPS21 ANO5 TRIB3 SERBP1 FOXP2 KAT6A EMX1 GALNT9 NUP155 METTL27 DUS1L ARPP19 PIP4K2A SLC39A10 MMP24 SNX11 CLDND1 RBFOX3 PTPN11 GABRB2 CAVIN4 ENDOD1 ARSL ADCYAP1R1 METTL16 PTPN3 PTPRT CCDC32 MARCHF8 CLCN5 ZNF264 ARHGAP11A DNAJC3

Column: 8844261.f3.docx-48-IKZF5
Caption: Supplementary 3 Table S2: prediction results for hsa-miR-4443  Click here for additional data file
Genes (52): CTBP2 SYCE1 HMX3 CIMAP1A INSYN2A PPP2R2D RIC8A LHPP JAKMIP3 ADGRA1 FAM53B DOCK1 CALY PWWP2B PAOX LRRC27 EEF1AKMT2 SPRN EBF3 ACADSB MTG1 FUOM UTF1 FRG2B GPR26 ZNF511 NKX6-2 ADAM12 BUB3 KNDC1 C10orf143 PRAP1 TUBGCP2 ABRAXAS2 BET1L CFAP46 NKX1-2 MGMT DHX32 DPYSL4 MMP21 GLRX3 STK32C C10orf90 TCERG1L CPXM2 UROS EDRF1 MKI67 HMX2 CHST15 VENTX

Column: 8844261.f3.docx-49-SECTM1
Caption: Supplementary 3 Table S2: prediction results for hsa-miR-4443  Click here for additional data file
Genes (50): NONO RNASEH1 IFNAR1 TRIM67 CTU1 SEMA3F GALM CAMKK1 ZNF431 TLN2 PRICKLE1 CHKB TCEAL7 ENTPD4 POLR1D KPNA6 CDK5 PHACTR2 FTO STARD8 CACNA2D2 ISM2 GBP5 RALGAPA2 QSOX1 CHURC1-FNTB HOXD3 ACADS CAPZB ACACA SLC6A9 ZNF117 PLXNA3 TNIK PDGFRB NTSR1 AXIN2 GLI4 ATXN3 DGKG POFUT2 KCNC1 LARP1 DCLRE1C PDE5A NUDT16L1 CCDC9 SETDB1 CTBS C21orf91

Column: 8844261.f3.docx-49-SIRT3
Caption: Supplementary 3 Table S2: prediction results for hsa-miR-4443  Click here for additional data file
Genes (52): IFITM1 SBSPON SLCO5A1 C1orf159 PSMD13 JPH1 ANO9 UBE2W NLRP6 ZFHX4 LACTB2 HNF4G RNF223 PI15 IRF7 PRDM14 PHRF1 PGGHG IFITM5 PLEKHN1 PERM1 TMEM70 TRAM1 OR4F16 SIGIRR B3GALT6 RDH10 RNH1 HRAS AGRN RASSF7 IFITM3 LRRC56 OR4F29 NCOA2 PKP3 B4GALNT4 LMNTD2 STAU2 KCNB2 TTLL10 EYA1 TRPA1 CRISPLD1 CDHR5 ISG15 TNFRSF18 HES4 MSC SAMD11 TERF1 PEX2

Column: 8844261.f3.docx-50-FSD2
Caption: Supplementary 3 Table S2: prediction results for hsa-miR-4443  Click here for additional data file
Genes (51): SP9 DOCK5 MYO1A PYCR3 KITLG STX17 NMT2 XYLT1 JMJD4 TMED1 POTEE ORAI2 FGD5 ZBTB7C SNX30 GTF2A1 LRRC8C TMEM185B REPIN1 VPS41 KLHL25 ZNF440 TBC1D2B ADCY2 AP5M1 DPYSL5 SLC41A2 KCNK3 INTS1 ABI2 MICALL1 CEP350 ZC3H8 FANCA APOBEC4 EXOC7 TMEM130 EPOP ZC3HAV1 NPLOC4 SLC25A26 GNG4 AREL1 PAIP2B CCNQ PPARGC1B CES4A FBRS SPIRE2 TESPA1 PPIG

Column: 8844261.f3.docx-50-UBE2J2
Caption: Supplementary 3 Table S2: prediction results for hsa-miR-4443  Click here for additional data file
Genes (51): SLC35E2B ACTRT2 CDK11A TP73 LRRC47 ARHGEF16 C1orf174 GNB1 ACAP3 MMEL1 CCNL2 TMEM240 INTS11 TMEM52 AJAP1 MXRA8 PRXL2B CEP104 KCNAB2 FAAP20 RER1 NADK VWA1 CDK11B TTC34 TAS1R3 ATAD3B PRKCZ ICMT PEX10 NPHP4 DVL1 MMP23B MIB2 AURKAIP1 ATAD3C CFAP74 PLCH2 SCNN1D RNF207 ACOT7 TNFRSF14 MORN1 MEGF6 CALML6 CCDC27 SKI ANKRD65 PUSL1 TPRG1L ATAD3A

Column: 8844261.f3.docx-51-ATRX
Caption: Supplementary 3 Table S2: prediction results for hsa-miR-4443  Click here for additional data file
Genes (49): SYNGAP1 ARID3A SLC22A12 XKR7 C11orf87 PRKCE PNP TMED7 WASHC2A KLF16 ZNF84 TMPRSS12 TM9SF4 BTN2A2 HOXD4 RNF103-CHMP3 CNNM1 SORBS3 HS3ST1 SLC16A14 CASP9 VPS8 MRPS25 SEC14L2 WASHC2C CDC42BPB HSD17B12 PUM1 CDKN2B MIB1 HOATZ STK16 EFHC1 GJA5 WNT2B POU2F2 C5 ITGA2 GNPDA2 SCUBE1 COLQ ADAM22 CCL25 SCFD2 ABTB3 EPAS1 TP53INP2 CHMP3 ADAMTS4

Column: 8844261.f3.docx-51-HES2
Caption: Supplementary 3 Table S2: prediction results for hsa-miR-4443  Click here for additional data file
Genes (52): ANGPTL7 CAMTA1 NMNAT1 PARK7 VAMP3 TAS1R1 KIF1B CASZ1 FBXO44 PER3 SLC45A1 CIROZ ENO1 FBXO2 PHF13 MTOR PLEKHG5 LZIC FBXO6 SLC2A5 MTHFR NOL9 AGTRAP CORT DISP3 UBIAD1 CLSTN1 PEX14 H6PD CA6 EXOSC10 GPR157 ZBTB48 MAD2L2 PIK3CD CENPS-CORT TNFRSF9 UTS2 TARDBP DFFA SLC2A7 ERRFI1 UBE4B SPSB1 ESPN MASP2 TNFRSF25 RERE KLHL21 TMEM201 PGD CTNNBIP1

Column: 8844261.f3.docx-52-VAV3
Caption: Supplementary 3 Table S2: prediction results for hsa-miR-4443  Click here for additional data file
Genes (51): POTEF PLEKHG4 CBLB RNF187 DIRAS2 NLGN2 FADS6 TCF7 PABPN1 UBR2 PPP1R12B HAO2 HS3ST2 SMCR8 SLC7A14 RBM20 TRIM72 ULBP3 ILDR2 SMS ERI2 ZNF546 INSYN2B TMX2 PEBP1 FAM171A1 SLC33A1 DNALI1 TMEM203 ANKRD50 FOXC2 LIN28B MED28 MMP2 SUB1 PYGB TMEM63A RAB11FIP3 FZD1 POFUT1 LAIR1 GRPR HOXB5 MESD NADK RCAN3 MATCAP1 EP300 FAM163A TGFB3 SIRT5

Column: 8844261.f3.docx-52-CLCN6
Caption: Supplementary 3 Table S2: prediction results for hsa-miR-4443  Click here for additional data file
Genes (52): MIIP TMEM51 DHRS3 PRAMEF17 PRAMEF10 PRAMEF25 NPPB HNRNPCL3 PRAMEF12 PRAMEF8 PRDM2 PRAMEF11 CTRC PDPN PRAMEF7 PRAMEF26 CASP9 FHAD1 PRAMEF27 KIAA2013 PRAMEF19 DNAJC16 CELA2A HNRNPCL1 PLEKHM2 EFHD2 PRAMEF5 PRAMEF4 VPS13D TNFRSF1B MFN2 HNRNPCL2 PRAMEF1 PRAMEF2 SLC25A34 AADACL3 PRAMEF15 PRAMEF14 TNFRSF8 CELA2B PRAMEF20 AGMAT PRAMEF13 FBLIM1 LRRC38 PRAMEF33 PLOD1 NPPA PRAMEF9 KAZN PRAMEF18 PRAMEF6

Column: 8844261.f3.docx-53-TP73
Caption: Supplementary 3 Table S2: prediction results for hsa-miR-4443  Click here for additional data file
Genes (52): PTGR3 PDHA1 DGKI N4BP3 SYT1 AXL COL4A1 RNF41 GPR63 PHETA1 VASH1 CSNK1G2 MYH9 H2BC11 ALPK3 PLXNA2 PITPNA MARK4 CALR ZIC4 EVC SEMA6C POTEJ RRP1B ZSWIM4 GPR135 ABI3 MCFD2 PHIP WDR13 MEX3A MBD3 HEYL AP5B1 FZD7 CLPB RPL10A FOXK1 B4GALT4 SIT1 UBE2H SGSM1 ZNF641 GALNT13 H2BC17 MGAT5 SZRD1 DEPDC1 APOOL TEX22 UBE2D3 SHROOM4

Column: 8844261.f3.docx-53-SPEN
Caption: Supplementary 3 Table S2: prediction results for hsa-miR-4443  Click here for additional data file
Genes (52): LPCAT1 TLR3 F11 CFAP97 TERT SLC6A19 FAT1 FRG2 ZDHHC11B PLEKHG4B ZBTB17 UFSP2 CLPTM1L PDLIM3 RWDD4 CASP3 SLC9A3 SORBS2 IRF2 SLC6A3 SLC12A7 TRAPPC11 SLC25A4 TRIML1 MRPL36 SNX25 CYP4V2 KLKB1 LRP2BP STOX2 ACSL1 TRIML2 FAM149A ZDHHC11 ANKRD37 LRRC14B CENPU IRX4 FRG1 PRIMPOL CCDC110 BRD9 IRX2 ENPP6 ING2 NKD2 CEP72 ZFP42 PDCD6 EXOC3 SDHA HELT

Column: 8844261.f3.docx-54-UNC45A
Caption: Supplementary 3 Table S2: prediction results for hsa-miR-4443  Click here for additional data file
Genes (49): FAM111B TMEM86A ATF2 SEMA5A C5orf63 DDX19B BCAT1 ADD2 KCNJ5 SCRN3 NRG2 GRIN2B WDR41 ETV3L APOLD1 GAS7 PAX9 MRPS18A RANBP17 GLYR1 C2CD2L DLEC1 AK4 ZDHHC3 C1orf210 MYL9 PLS1 ARMC10 POLE A1CF FGD4 ATG14 XRCC2 ADA2 SPTB LRRC18 NUMBL N4BP1 PLXDC2 GPR180 TRAK2 GGCX CDK20 C6orf132 ATP11A VSIG10L SCUBE3 ZNFX1 ITPK1

Column: 8844261.f3.docx-54-C5orf38
Caption: Supplementary 3 Table S2: prediction results for hsa-miR-4443  Click here for additional data file
Genes (51): DNAH5 CDH12 OTULINL ADAMTS16 PRDM9 ADCY2 IRX1 GOLPH3 CTNND2 C1QTNF3 TRIO CDH18 MED10 NPR3 PRLR PDZD2 CDH6 AGXT2 RAI14 SRD5A1 ANKH DAP AMACR TARS1 CMBL ROPN1L MTMR12 MYO10 TENT4A TAS2R1 C5orf22 CCT5 ICE1 MTRR ADAMTS12 OTULIN FBXL7 NSUN2 RAD1 SUB1 UBE2QL1 CDH10 SEMA5A FASTKD3 SLC45A2 RETREG1 ZNF622 ANKRD33B DROSHA DNAJC21 RXFP3

Column: 8844261.f3.docx-55-TCF21
Caption: Supplementary 3 Table S2: prediction results for hsa-miR-4443  Click here for additional data file
Genes (51): UBE4B HSPG2 PODXL ATXN2L GPN1 BRPF3 KIAA1958 MAOA IFT70A ZNF587B PARD3B SLFN5 PTCHD4 STS ADAT2 ADAMTS14 NHSL3 ZSWIM6 RELA KCNC3 BTF3L4 COL27A1 CALCR MCTP2 ATP1B2 SLC25A37 BAIAP3 IGFN1 RFX6 MLPH CBX5 MYO18A PLB1 STRIP2 AMT SPECC1L DCAF12L1 SPDYE3 LRRC28 DNMBP SFT2D2 PCBD1 EHD2 BICC1 RESF1 HACD4 TBC1D5 LRRTM3 ZNF324 TUBB4A CUL5

Column: 8844261.f3.docx-55-SPEF2
Caption: Supplementary 3 Table S2: prediction results for hsa-miR-4443  Click here for additional data file
Genes (52): C9 CAPSL UGT3A2 IL7R UGT3A1 NIM1K MROH2B CARD6 PARP8 SLC1A3 CCL28 OXCT1 CDC20B C6 SNX18 CPLANE1 ISL1 DAB2 PLCXD3 ZBTB35 NUP155 PRKAA1 ANXA2R NIPBL MCIDAS EGFLAM LMBRD2 NNT RICTOR RIMOC1 PTGER4 FYB1 TMEM267 MOCS2 GHR HCN1 C7 EMB GDNF HMGCS1 PLPP1 ITGA2 GPX8 RANBP3L TTC33 FBXO4 OSMR NADK2 SELENOP SKP2 LIFR CCNO

Column: 8844261.f3.docx-56-ICOSLG
Caption: Supplementary 3 Table S2: prediction results for hsa-miR-4443  Click here for additional data file
Genes (49): PDPK1 GRWD1 RANGAP1 S1PR5 MRGBP CMIP MXI1 YTHDC1 FAM153A RLIM OR1L8 OAS2 SDK2 ZSCAN29 STAT1 SAMD5 STXBP5L BRD2 NHLH1 MCM8 ZNF208 RRM2 ZMAT3 TBC1D12 DUSP2 ZNF561 STOX2 KBTBD11 SEMA4G HAUS8 ENY2 WIPF2 WFIKKN2 ILF3 TIPRL GSTM5 UQCC1 XPNPEP3 BTBD9 CEP104 WDR82 ZNF574 SLC38A7 PRR13 SDK1 INPP4B IL22RA2 QKI NUDT16

Column: 8844261.f3.docx-56-SLC38A9
Caption: Supplementary 3 Table S2: prediction results for hsa-miR-4443  Click here for additional data file
Genes (50): ZNF189 NIPSNAP3B EPB41L4B ABCA1 ACTL7B TRMO PPP3R2 TMEM38B ANKS6 CORO2A PGAP4 PTPN3 BAAT CAVIN4 NIPSNAP3A ALG2 KLF4 OR13C8 TGFBR1 PLPPR1 DDX4 CTNNAL1 NANS TSTD2 ELP1 TMEFF1 RNF20 TRIM14 MSANTD3 TEX10 FSD1L SMC2 STX17 TBC1D2 PALM2AKAP2 COL15A1 GRIN3A FRRS1L OR13C4 FKTN RAD23B OR13D1 TMEM245 NCBP1 SLC44A1 NR4A3 C9orf152 ALDOB GABBR2 FOXE1

Column: 8844261.f3.docx-57-ATG13
Caption: Supplementary 3 Table S2: prediction results for hsa-miR-4443  Click here for additional data file
Genes (51): B3GAT1 FOXL1 PSEN1 TKFC RNF152 FADS1 NRXN2 SPAG6 SMAGP SYK SMIM13 NCBP3 SH3BP1 RGMA HEMK1 RASA4B STX6 TSHZ2 TTC17 AOC3 ABL2 GABRQ LANCL2 ELFN2 MSRB3 GOSR1 CFAP44 MAT1A HGF BCL2L13 PCDH20 LYSMD3 SCARB1 ANKRD33B DDIT4 ARHGAP36 PTAFR HECTD4 GSPT1 CRCP MAPK3 ARNT2 PIP4K2B SLFN12 DCAF4L1 SLC25A16 CACHD1 PROCA1 HMX1 CAMKMT DTX3

Column: 8844261.f3.docx-57-TXNDC8
Caption: Supplementary 3 Table S2: prediction results for hsa-miR-4443  Click here for additional data file
Genes (52): SLC46A2 UGCG SHOC1 FBXW2 TNFSF8 DNAJC25-GNG10 CDK5RAP2 ORM1 KIF12 MEGF9 COL27A1 ORM2 INIP TEX48 PRPF4 ASTN2 C5 PSMD5 LPAR1 WDR31 MUSK DNAJC25 ZFP37 BSPRY FKBP15 ATP6V1G1 ZNF483 ZNF618 TEX53 ALAD SLC31A1 SNX30 RGS3 WHRN AKNA TNFSF15 SVEP1 PAPPA SUSD1 C9orf43 PHF19 TNC RNF183 SLC31A2 PTGR1 PTBP3 KIAA1958 TLR4 POLE3 BRINP1 TRAF1 ZNF883

Column: 8844261.f3.docx-58-FARSB
Caption: Supplementary 3 Table S2: prediction results for hsa-miR-4443  Click here for additional data file
Genes (49): BHLHE41 MIGA2 CYLD DHODH LCOR ARHGEF11 TRIP12 USH1G RBBP5 AMOT STX18 SP1 NHLRC2 IBA57 XXYLT1 NEGR1 PIK3R2 SACK1G ARHGAP35 MCIDAS TRPM2 MAP1A PSCA TESMIN PEX5L PSD4 PARVA AHCYL2 CTNNBIP1 PHC1 LHFPL4 HNF4A ADAMTS1 CYP2W1 TBCK POGZ ZNF500 SNTB2 INPP5K GFPT1 EPB42 ARAP1 H2BC26 MEX3B PARP8 SLC1A7 SERTAD2 TRIM45 ZNF704

Column: 8844261.f3.docx-58-CNTRL
Caption: Supplementary 3 Table S2: prediction results for hsa-miR-4443  Click here for additional data file
Genes (52): GARNL3 NR5A1 DAB2IP STRBP ARPC5L SCAI MAPKAP1 OR1J4 SLC2A8 OR1L8 ZBTB6 OR1J2 LRSAM1 OR1L6 PDCL OR1N1 ZBTB34 OR5C1 TTLL11 OLFML2A OR1N2 NR6A1 ZBTB26 LMX1B ZBTB43 OR1B1 OR1L4 RABEPK RAB14 PTGS1 DENND1A STOM OR1Q1 WDR38 MRRF LHX6 CRB2 RBM18 ADGRD2 GSN GOLGA1 HSPA5 PSMB7 RC3H2 GAPVD1 PBX3 PPP6C OR1L3 ANGPTL2 NIBAN2 OR1K1 RALGPS1

Column: 8844261.f3.docx-59-CCDC88C
Caption: Supplementary 3 Table S2: prediction results for hsa-miR-4443  Click here for additional data file
Genes (52): FOSL2 ITPRIPL2 PABIR1 CCDC77 C6 KRR1 SORCS1 TFAP2B NABP1 RNF44 ICMT ADAMTSL2 RIMKLA PHF6 PLXNB1 TXNIP DIPK1B ST6GAL1 TSPAN11 ARFGEF2 TMEM44 UBE4A BTD DCPS MTMR12 PLA2R1 PGR TBC1D10B SIX6 SLC7A1 CD58 SLC36A1 POLM USP46 UNC93B1 MTA3 ALG6 TMEM33 CYP2B6 TRAPPC2L CERK GDAP2 ASCC1 MAPK8 POGK AQP10 GNG7 SCYL3 FANCC CDK15 XPNPEP1 SRCAP

Column: 8844261.f3.docx-59-CFAP157
Caption: Supplementary 3 Table S2: prediction results for hsa-miR-4443  Click here for additional data file
Genes (51): GNG8 BLOC1S3 RSPH6A CLASRP CKM PTGIR DMPK TRAPPC6A CDK9 RTN2 ERCC1 FPGS GPR4 FBXO46 PNMA8B KLC3 PPP1R13L EML2 PTRH1 CCDC61 OPA3 POLR1G GEMIN7 SYMPK FOSB CLPTM1 VASP SIX5 FOXA3 CCDC8 PPP5C ENG PGLYRP1 NOVA2 CALM3 DMWD ZNF296 IGFL4 SH2D3C MARK4 HIF3A QPCTL PNMA8A ERCC2 GIPR TOR2A SNRPD2 AK1 MEIOSIN ST6GALNAC6 TTC16

Column: 8844261.f3.docx-60-SLC6A19
Caption: Supplementary 3 Table S2: prediction results for hsa-miR-4443  Click here for additional data file
Genes (52): PIM2 CASP14 CLDN5 SLMAP CSF1 MRRF ZNF230 CDT1 CALCOCO1 FUT9 NOL10 GALNT15 SEPTIN8 SNX33 CHRND WSB1 LHX4 C1orf35 MAPK1IP1L SLC43A2 TMEM135 TMEM120B RPL4 WDR48 ERI1 HAPSTR1 ZNF589 ANAPC16 COL18A1 NUP58 RPL28 SEC14L1 LCN10 RBM18 PIGM RCOR1 OSBPL10 CHST2 CD5 PLIN4 TIMM50 TMEM65 HEMK2 PLAGL2 RASA4 MXD1 GPR176 PTCD1 ARHGEF7 TTC13 RFX1 LRRC3

Column: 8844261.f3.docx-60-DACT3
Caption: Supplementary 3 Table S2: prediction results for hsa-miR-4443  Click here for additional data file
Genes (52): NOP53 TMEM143 NPAS1 SPHK2 SULT2B1 RASIP1 GRIN2D ZNF541 AP2S1 IZUMO1 SACK1E KPTN INAFM1 SAE1 NAPA NTN5 EHD2 SYNGR4 CA11 DBP ARHGAP35 MAMSTR DHX34 TPRX1 ZC3H4 FUT2 SLC1A5 GRWD1 C5AR2 SLC8A2 KDELR1 FUT1 LIG1 CABP5 ZSWIM9 SPACA4 STRN4 FKRP EMP3 SELENOW CARD8 ODAD1 PRKD2 ZNF114 CRX CYTH2 KCNJ14 BICRA PLA2G4C BBC3 MEIS3 C5AR1

Column: 8844261.f3.docx-61-GIGYF2
Caption: Supplementary 3 Table S2: prediction results for hsa-miR-4443  Click here for additional data file
Genes (52): SLC66A1 ARSK HTRA2 MFF LCORL NR3C2 TYW5 SP2 IREB2 SKI C5orf15 RHOBTB3 ZNF708 M6PR ACADSB TPD52 SGCD ING5 NAIF1 SULF2 XPO5 DCLRE1B PPP1R1A PNPLA4 SMLR1 SOX8 DBNL IL6ST POLL TLE3 TBC1D16 CX3CL1 C4orf46 CHD5 ADAMTS13 BSND RGS17 CRIPT DTD2 EBF1 TNFRSF25 HDIP1 RBM27 MME RNF150 CCL1 PTBP2 LAYN NOL6 CD93 MAD2L1 NAPG

Column: 8844261.f3.docx-61-FGF21
Caption: Supplementary 3 Table S2: prediction results for hsa-miR-4443  Click here for additional data file
Genes (52): DKKL1 FLT3LG MED25 C19orf73 NUCB1 AKT1S1 BCL2L12 BAX TSKS CPT1C PPFIA3 TBC1D17 RPL13A IL4I1 FUZ PLEKHA4 PRMT1 AP2A1 NTF4 CGB3 BCAT2 RUVBL2 TRPM4 FTL KCNA7 LHB TEAD2 PRR12 SLC6A16 RCN3 GYS1 DHDH ADM5 TULP2 CGB2 HSD17B14 RRAS HRC CGB7 SLC17A7 CGB5 CD37 SCAF1 KASH5 CGB1 PRRG2 IRF3 PIH1D1 CGB8 GFY PTOV1 ALDH16A1

Column: 8844261.f3.docx-62-INSR
Caption: Supplementary 3 Table S2: prediction results for hsa-miR-4443  Click here for additional data file
Genes (51): LYRM2 ANKRD40 SH3PXD2B AGAP1 PPP1CB EGFR PDGFD WTIP PDK2 MSI2 NDST4 ESF1 DBT PKIA MED22 TENM4 TRAF3 GRPEL2 HEBP2 ZKSCAN4 TUBB CENPL MBL2 DYNLL2 HS3ST3A1 THSD4 ARIH1 LUZP1 YPEL2 WNT9A ITGB8 TFDP2 SYNPO RAD1 GID8 BKGD SLC25A44 KCTD12 CAMK2D TRIM25 C1orf21 GZF1 FASTKD4 TMEM242 KIN TOMM22 KDELR1 ANKRD9 DDX31 CINP ZNF211

Column: 8844261.f3.docx-62-NUP62
Caption: Supplementary 3 Table S2: prediction results for hsa-miR-4443  Click here for additional data file
Genes (51): IZUMO2 ACP4 KLK5 GARIN5A LIM2 KLK14 CEACAM18 KLK13 SIGLEC5 SIGLEC8 SHANK1 DEAF1 KLK6 SIGLEC6 ASPDH NR1H2 SIGLEC9 KLK9 SIGLEC11 POLD1 VRK3 LRRC4B NKG7 KCNC3 KLK7 C19orf81 ZNF473 MYH14 SIGLEC12 MYBPC2 SCT SIGLECL1 KLK10 KLK11 CLDND2 ATF5 C19orf84 CD33 SYT3 SIGLEC10 IGLON5 SPIB DRD4 KLK15 CLEC11A NAPSA JOSD2 KLK1 SIGLEC7 KLK3 GPR32

Column: 8844261.f3.docx-63-FGF5
Caption: Supplementary 3 Table S2: prediction results for hsa-miR-4443  Click here for additional data file
Genes (51): BCL2L11 OTUD7B TMED8 PYGO2 CD109 SPATA17 COMT TM4SF1 NKD1 TSPAN3 SAMHD1 MEAF6 TMEM101 MRPS30 MYSM1 TXLNA PPP5C TMEM239 TMED10 C18orf21 LRRC8A TIMM9 ADAMTSL5 RAD18 MARCHF6 VWA5A SLC19A1 RHPN1 NINJ1 GPR26 KIAA0753 SFT2D3 NSL1 ZMIZ2 NYAP1 PPM1L OTULINL AGO3 ZNF189 SLC25A23 BCL11B C21orf58 RPL32 SLC6A17 SNRPD1 PAX3 FMNL3 FECH MLXIP PRRC2B PXN

Column: 8844261.f3.docx-63-TMEM80
Caption: Supplementary 3 Table S2: prediction results for hsa-miR-4443  Click here for additional data file
Genes (51): TALDO1 MUC5B CHID1 CARS1 AP2A2 CDKN1C POLR2L PIDD1 EPS8L2 OSBPL5 MUC6 DUSP8 MOB2 RHOG KCNQ1 NUP98 IFITM10 BRSK2 STIM1 TSPAN32 CD81 IGF2 TRPM5 TNNT3 TSPAN4 TOLLIP TH CHRNA10 ASCL2 RPLP2 ART1 SLC67A1 PNPLA2 KRTAP5-2 MRPL23 ZNF195 ART5 KRTAP5-6 TNNI2 SLC25A22 CD151 LSP1 KRTAP5-3 C11orf21 KRTAP5-4 PGAP2 SYT8 MRGPRG MRGPRE CRACR2B GATD1

Column: 8844261.f3.docx-64-METRN
Caption: Supplementary 3 Table S2: prediction results for hsa-miR-4443  Click here for additional data file
Genes (52): SHROOM3 KLF10 AJAP1 EXOC4 PHF19 BCL9L VWA3A EIF4EBP3 TMEM178B ZNF611 ITFG1 SMARCC1 CTNNA3 LAD1 SPIB NDUFAF5 TSC1 CNKSR3 RAB43 SLC9A4 AKT3 NTRK2 BMERB1 CACNA1E RALY DTX4 LMTK2 MAU2 MEGF8 NUDCD1 OTOF ABLIM2 RRM2 FAM9C DGKE PREX1 COX15 INTS3 PDGFA GAB1 LNPK DDN GPR20 PLEKHA3 ZNF354B JPH4 NEK9 FOXI2 MAP7 MSH6 MOB3B MTDH

Column: 8844261.f3.docx-64-OR52B4
Caption: Supplementary 3 Table S2: prediction results for hsa-miR-4443  Click here for additional data file
Genes (52): OR51E2 OR52A1 OR52K1 MMP26 OR52B6 OR56A5 OR51T1 OR52E8 OR51B6 OR51A7 TRIM21 TRIM5 OR52M1 OR51B4 OR52K2 OR52L1 OR52R1 OR52N5 HBG2 OR52N2 OR52E5 OR56A1 OR51M1 TRIM6 OR51B5 HBE1 OR51V1 OR56A3 OR51Q1 OR52I1 OR51G2 TRIM22 OR51G1 OR51I1 UBQLN3 OR51E1 OR51A4 OR52I2 TRIM34 OR52E1 OR51L1 HBG1 OR51A2 OR51D1 OR51F1 OR52N4 OR56A4 OR51I2 UBQLNL OR52E6 TRIM68 OR52D1

Column: 8844261.f3.docx-65-LRRTM2
Caption: Supplementary 3 Table S2: prediction results for hsa-miR-4443  Click here for additional data file
Genes (52): HSPA4L DDI2 CACNA1C SERPINA4 PLD5 RGS9BP ZNF783 IRX4 TMEM132B GALNT6 BACH2 MLX TAFA5 DNAI4 GRAMD4 FOXO3 TBX15 CSMD2 HS6ST1 MESP1 LRRC4B NMT1 NLRP1 DZIP1L VPS13A PTCD2 PRX KREMEN1 ARRB1 EPDR1 SLX4IP ZC3H3 SMG6 ZNF354C ADAMTS15 RAX2 NKX6-1 UPF1 WDR26 MSN KIF13B CEMIP CLASP1 HES2 TBC1D14 ZNF646 ESYT2 TRPM3 GPSM1 PCYT2 ZNF395 HCFC2

Column: 8844261.f3.docx-65-OR56B4
Caption: Supplementary 3 Table S2: prediction results for hsa-miR-4443  Click here for additional data file
Genes (52): DENND5A ZNF143 C11orf42 CAVIN3 RPL27A OLFML1 SCUBE2 MRPL17 CNGA4 ZNF215 OR2AG2 PPFIBP2 TPP1 OR10A5 OR6A2 OR5P3 TRIM3 NRIP3 TUB EIF3F FHIP1B OR10A3 SMPD1 HPX RBMXL2 CYB5R2 CCKBR DNHD1 AKIP1 OR2AG1 C11orf16 RRP8 APBB1 OR2D3 ZNF214 LMO1 TAF10 TMEM9B DCHS1 WEE1 DENND2B ILK NLRP10 SYT9 OR10A6 OR52W1 TIMM10B SWAP70 OVCH2 TRIM66 IPO7 TMEM41B

Column: 8844261.f3.docx-66-TRIM13
Caption: Supplementary 3 Table S2: prediction results for hsa-miR-4443  Click here for additional data file
Genes (50): GJC1 ADGRD2 RAB30 ABHD18 PDS5A RPL15 GPR107 TRA2B ALG9 GM2A LMLN UACA PLEKHM3 DGAT2 OTUD5 ST13 RPL18A SLC6A6 RBMS3 MRPL45 ID4 CDHR1 SNX8 IER3IP1 FSTL3 ZFYVE9 NSUN5 GFER CLMN EYA3 EIF2S2 RHOQ CPM MPI CREBZF NDOR1 RHBDL3 DZIP3 STUM MYO18A PIK3C3 MRTO4 USP36 MYO9A KDM5A MECP2 ANKIB1 CEP43 ANKFY1 LIG3

Column: 8844261.f3.docx-66-SBF2
Caption: Supplementary 3 Table S2: prediction results for hsa-miR-4443  Click here for additional data file
Genes (50): GALNT18 CRY1 TRPV4 MICAL2 ASCL4 ABTB3 CMKLR1 COPB1 MYO1H USP47 RRAS2 KCTD10 CALCA TEAD1 RASSF10 CTR9 TMEM119 GLTP SSH1 MVK ISCU WSCD2 IFT81 PWP1 SELPLG CALCB DKK3 AMPD3 CORO1C ACACB CYP2R1 UBE3B USP30 BMAL1 MMAB FAM222A IRAG1 TCHP FOXN4 PSMA1 PARVA DAO SPON1 SVOP GIT2 MTERF2 LYVE1 RNF141 CSNK2A3 ZBED5

Column: 8844261.f3.docx-67-GSTO2
Caption: Supplementary 3 Table S2: prediction results for hsa-miR-4443  Click here for additional data file
Genes (51): CBX7 ZDHHC14 ZNF41 ZFPM1 PPP2R1B SLBP STK25 AP2B1 SEMA6A WNT10B UBN2 SLC4A4 LRP2BP MTG1 METTL14 PSMB2 ENGASE TXLNG INTU KLHL31 POLG PELO TMEM11 AGTPBP1 DHRS7 SBNO1 UBXN7 TOGARAM2 BRCC3 RFC5 RNF214 GRK3 DRC12 CA12 UVSSA PGK1 MLLT6 DDX11 EZH1 TTC39A DYRK2 HSP90B1 TMEM170B HOXD11 SLC44A1 CLVS2 NFKBIA DDX19A RAPGEF3 MYO1E NRL

Column: 8844261.f3.docx-67-ATP2A2
Caption: Supplementary 3 Table S2: prediction results for hsa-miR-4443  Click here for additional data file
Genes (52): HECTD4 OAS3 DRC10 TMEM116 OAS1 DTX1 RNFT2 ACAD10 SRRM4 MED13L WSB2 HRK MAP1LC3B2 FBXW8 PPP1CC ANAPC7 SLC8B1 CCDC63 ARPC3 SUDS3 PEBP1 SH2B3 HVCN1 ERP29 OAS2 CFAP73 ATXN2 NAA25 SPRING1 BRAP NOS1 RASAL1 RPH3A KSR2 RITA1 DDX54 CUX2 TRAFD1 PLBD2 TPCN1 VSIG10 PPTC7 SDSL RBM19 VPS29 SDS HSPB8 RFC5 TBX3 FAM216A TBX5 PTPN11

Column: 8844261.f3.docx-68-FUBP1
Caption: Supplementary 3 Table S2: prediction results for hsa-miR-4443  Click here for additional data file
Genes (51): SCIN ASB1 GPRIN3 ZNF703 ASB6 CASKIN1 P2RY2 ZNF326 POLR2C PHKG2 ZDHHC9 MAPKAPK5 XRCC5 GK U2SURP STRIP1 IGF2R HGFAC NCAPH CCBE1 SIGLEC14 HECW2 PLAC8 GRHPR MAN2B1 MMAB MKRN2 ERGIC2 C9orf85 LGALS8 EHD1 TRIM71 NFE2L3 MLH3 TUBGCP4 RNMT ZNF285 MUC3A CHSY1 ANKHD1-EIF4EBP3 NAPA GNB1L GNL1 SUSD1 ZDHHC5 SUPT3H FKBP5 CARMIL1 RBMS2 ZNF334 PDPR

Column: 8844261.f3.docx-68-TMEM233
Caption: Supplementary 3 Table S2: prediction results for hsa-miR-4443  Click here for additional data file
Genes (52): C12orf43 CFAP251 CAMKK2 GATC KNTC1 ABCB9 MLEC SPPL3 PRKAB1 MSI1 RAB35 RHOF HCAR3 LRRC43 PITPNM2 HIP1R HCAR2 SETD1B HNF1A SIRT4 PSMD9 SRSF9 RNF10 P2RX4 VPS33A CIT ACADS POP5 DIABLO MLXIP CCDC62 GCN1 ZCCHC8 HPD ANAPC5 CABP1 CLIP1 OGFOD2 MPHOSPH9 KDM2B UNC119B BCL7A PXN BICDL1 OASL P2RX7 DENR VPS37B RSRC2 HCAR1 B3GNT4 TMEM120B

Column: 8844261.f3.docx-69-AGPAT6
Caption: Supplementary 3 Table S2: prediction results for hsa-miR-4443  Click here for additional data file
Genes (52): CPEB1 RMND5A STAC MED20 SLC45A4 CYRIB RBM23 TEKT1 SLC38A1 RPS29 DNM1L ARSA GPLD1 RAB27B SLC12A1 METAP1D NR1H3 MRPL19 TFEC ETV5 CPPED1 BCAS1 ADGRL3 VSIG10 SMAD7 EFNA5 DEF6 NME6 RAPGEF5 TIA1 TRAF6 GPKOW FIBIN BDH1 UBE2QL1 MAPK8IP2 FKBP15 DGKH LSAMP PLXNA1 SCN4B B4GALT7 TRMT61A RND3 PSPH PODNL1 PDE7A MRPL42 ASAH2 IKZF1 KCNMB4 COL8A2

Column: 8844261.f3.docx-69-C12orf65
Caption: Supplementary 3 Table S2: prediction results for hsa-miR-4443  Click here for additional data file
Genes (51): DDX55 ZNF713 ADGRD1 ZNF727 RFLNA EP400 ZNF716 SBNO1 ZNF479 DHX37 LANCL2 TMEM132C DNAH10 AACS PIWIL1 SUMF2 GTF2H3 SCARB1 FZD10 PHKG1 TMEM132D GLT1D1 VSTM2A CDK2AP1 RILPL1 PSPH NCOR2 NIPSNAP2 EGFR POM121L12 CCDC92 KMT5A ZNF664 ZNF664-RFLNA COBL EIF2B1 STX2 RAN ATP6V0A2 SFSWAP BRI3BP VOPP1 ZNF679 CHCHD2 TMEM132B RILPL2 TMED2 SNRNP35 MMP17 RIMBP2 TCTN2

Column: 8844261.f3.docx-70-MAP3K3
Caption: Supplementary 3 Table S2: prediction results for hsa-miR-4443  Click here for additional data file
Genes (51): QSOX2 EDA MEF2D ITGA9 ABTB2 KLHDC7A NYNRIN PRKCB TMEM200B ARRDC2 SYVN1 CCDC8 ITK HNF4G PHF13 IPO7 GPR132 MYLK PHF12 KMT2A TMEM231 CNTFR PHF21B CCDC144A NRP1 HIRA IQGAP3 ADAR MGAT5B CCR5 CALHM1 SYNGR1 DCHS1 ADGRA2 POU6F2 KSR1 ADAMTS9 TUB SLC4A1 DCLK3 DNAJA3 FASN PRR23A DST RGL1 KDM4B SLC17A4 ABCA13 HAS3 PTPRB LRRC2

Column: 8844261.f3.docx-70-ZNF736
Caption: Supplementary 3 Table S2: prediction results for hsa-miR-4443  Click here for additional data file
Genes (52): NSUN5 FZD9 TYW1B ZNF273 METTL27 CLIP2 CALN1 GUSB GALNT17 POM121 VKORC1L1 TYW1 TMEM270 ZNF107 RFC2 POM121C TRIM73 HIP1 CLDN3 RCC1L LAT2 GTF2IRD2 ERV3-1-ZNF117 TRIM50 TMEM248 GTF2IRD1 ABHD11 TMEM120A CCL26 BCL7B RABGEF1 VPS37D TRIM74 BAZ1B ZNF117 RHBDD2 GTF2IRD2B MLXIPL EIF4H SPDYE11 ELN ZNF92 ZNF680 CASTOR2 LIMK1 AUTS2 ERV3-1 POR SPDYE5 TPST1 BUD23 STX1A

Column: 8844261.f3.docx-71-TIGD5
Caption: Supplementary 3 Table S2: prediction results for hsa-miR-4443  Click here for additional data file
Genes (52): UMPS TMEM98 RICTOR PRDM16 RPTOR PLEKHO1 RPAP2 ZNF592 DERL3 FAM227A MRPS14 PLEKHA8 CCDC90B ALX1 MICAL3 SMNDC1 MDGA1 IKZF2 TTL CIT TAOK1 TMEM108 SLC25A33 POU6F1 POFUT3 ABCF1 ATP9A TENT5A GRAMD1B PHF20L1 GPAM FLI1 PTGR2 AGGF1 ATP5F1A PRRG1 MNAT1 COL4A4 SUDS3 KDM7A MCOLN3 TTLL12 VPS72 ABCG8 NKTR CCDC85C ARIH2 ALG14 ZNF518B CLCN4 SH2B3 L3MBTL3

Column: 8844261.f3.docx-71-STYXL1
Caption: Supplementary 3 Table S2: prediction results for hsa-miR-4443  Click here for additional data file
Genes (52): CYP51A1 YWHAG CDK6 SLC25A40 CFAP69 CCDC146 SRRM3 RBM48 SPDYE17 STEAP4 CD36 GTPBP10 ANKIB1 ZNF804B PCLO DTX2 KRIT1 GATAD1 STEAP2 ABCB1 MDH2 ABCB4 SSC4D SPDYE16 CACNA2D1 DMTF1 HSPB1 SEMA3D DBF4 TEX47 TMEM243 FZD1 ADAM22 PTPN12 HGF ELAPOR2 SEMA3A ZP3 RUNDC3B FAM133B FGL2 CDK14 SEMA3E MAGI2 CROT ERVW-1 PHTF2 AKAP9 GSAP CLDN12 GRM3 PEX1

Column: 8844261.f3.docx-72-MAP3K9
Caption: Supplementary 3 Table S2: prediction results for hsa-miR-4443  Click here for additional data file
Genes (52): NAGS RUSC2 SVIP SNED1 SVEP1 DYNC1LI2 CCNYL1 INSIG2 MID2 ASPSCR1 APEH GPR161 CCDC80 PTPN4 PPP1R21 TGS1 BBX DNMT3A GREB1L INPP4A PRPF38B TMEM67 PTPRG SMG1 CDX2 RORA TOB2 TMEM167A SETBP1 COX7A2L MTAP CABLES1 MAPK4 SYNJ2 SLC22A3 FXYD3 XPR1 KCNK1 WDR37 CA5B ATP5PB ALDH5A1 PRDM1 FLYWCH2 PCYT1A MOB1A PDE10A DLC1 MUC13 CYRIA SMIM12 ERCC6L

Column: 8844261.f3.docx-72-SAMD9
Caption: Supplementary 3 Table S2: prediction results for hsa-miR-4443  Click here for additional data file
Genes (52): SGCE DLG4 KIAA0753 DYNC1I1 NPTX2 TRRAP BRI3 RNASEK PEG10 ASB4 WSCD1 SLC16A11 SLC16A13 VPS50 FBXO39 PGAP1 SLC13A5 MIS12 CALCR ASGR2 MED31 SMURF1 DLX5 CLEC10A SF3B1 SDHAF3 KPNA7 TMEM130 ASGR1 TFPI2 TAC1 TXNDC17 NLRP1 PITPNM3 XAF1 COQ10B ASNS CASD1 ANKRD44 PON2 COL1A2 PPP1R9A AIPL1 PHF23 BAIAP2L1 LMTK2 PON1 ARPC1A ARPC1B OCM2 SAMD9L BCL6B

Column: 8844261.f3.docx-73-C3
Caption: Supplementary 3 Table S2: prediction results for hsa-miR-4443  Click here for additional data file
Genes (52): RNASEH2B PLEKHG1 ANKS6 RBFA TADA2A WDR53 TMEM106B RBM15B PHB2 STAMBPL1 GATAD2B PPIE PDGFC SCAND3 PPP3CC KDM5C ACVRL1 CISD3 STAT6 DCAF17 STOML2 EXOSC7 PANX1 GPX8 CHFR PMEPA1 SLC38A2 CIAO2A IMP4 CNBP TTF2 ZNF507 DDHD1 ITPA PPFIBP2 SDHAF2 FUNDC2 ATP6V0D1 NSD1 NOP9 PCNX1 DGCR6L USP31 IL17RB TRIM38 DELE1 ABCG1 POC1A ESYT3 MED6 TMBIM6 ALDH3A2

Column: 8844261.f3.docx-73-EHMT1
Caption: Supplementary 3 Table S2: prediction results for hsa-miR-4443  Click here for additional data file
Genes (51): FRMD4A PRKCQ PFKP LARP4B CALML5 SEPHS1 FAM107B UCMA DHTKD1 OPTN AKR1C3 NUDT5 NET1 PITRM1 AKR1C2 HSPA14 KLF6 PHYH IL15RA SEC61A2 UCN3 ANKRD16 BEND7 DIP2C ITIH2 ECHDC3 SUV39H2 ITIH5 CCDC3 ASB13 AKR1E2 USP6NL PFKFB3 CELF2 CDC123 TUBAL3 MCM10 KIN RBM17 WDR37 IDI2 CAMK1D AKR1C4 TAF3 TUBB8 TASOR2 UPF2 AKR1C1 FBH1 ADARB2 ZMYND11

Column: 8844261.f3.docx-74-PAQR3
Caption: Supplementary 3 Table S2: prediction results for hsa-miR-4443  Click here for additional data file
Genes (52): CUL3 NXPE3 POLR1E GMPPB TRMT5 VSIR ST7L CRELD1 TGIF1 TGFB2 ENPEP PRKRIP1 COXFA4 HIC2 ACAD10 ABCF3 ANKMY1 MTUS2 PSD3 PPIP5K2 USP37 FRK SSBP2 MON2 ALDH1L2 ECHDC2 MTO1 EML5 MKI67 TRPM7 ITGA3 LMBRD1 GPRC5A EML4 GPBP1 FAF1 JDP2 CCDC149 TRIP4 CDS2 TIMCC SF3B3 RSBN1L TPCN2 TMC6 SLC2A11 ZNF451 SPECC1 DHX36 PPP6C MBD2 HCN4

Column: 8844261.f3.docx-74-DCLRE1C
Caption: Supplementary 3 Table S2: prediction results for hsa-miR-4443  Click here for additional data file
Genes (52): CACNB2 EBLN1 ST8SIA6 ENKUR ABI1 ANKRD26 MASTL GPR158 DNAJC1 SVIL NMT2 ITGA8 KIAA1217 LYZL1 SPAG6 C10orf67 ARHGAP21 MLLT10 NEBL ARL5B MRC1 GAD2 MPP7 MALRD1 PTER PTCHD3 PLXDC2 TMEM236 TRDMT1 SKIDA1 ODAD2 MKX PRTFDC1 COMMD3 PIP4K2A FAM171A1 APBB1IP RPP38 ACBD5 BAMBI HACD1 YME1L1 ARMC3 STAM ACBD7 OTUD1 CUBN MYO3A SLC39A12 VIM WAC THNSL1

Column: 8844261.f3.docx-75-TIFA
Caption: Supplementary 3 Table S2: prediction results for hsa-miR-4443  Click here for additional data file
Genes (52): AKR7A2 KAZN ZNF559 LMF1 ARNT CYP4F12 SGIP1 TRDMT1 CHKA TOX NSUN3 STYX GPSM2 IFT74 SQSTM1 PRPS1 RCL1 TIPE3 BNC2 MCM3AP CNNM2 ATG4B ZNF613 SFXN4 XRRA1 CALCOCO2 RAB3C CAPN7 HMGN3 RELT BRD3 IWS1 ANXA11 NSMCE1 ZBTB10 MGAT1 GFRA1 COA5 MEA1 CDH2 MCL1 ARL5A ESS2 AGT PANK3 MRPL12 CD59 MED9 SNX2 CDH7 POMT2 RAB6B
